Paper: PMC3289931
Gene lists read by software from the paper's tables and supplementary files (Rummagene). Names were converted to human gene symbols, whatever the organism studied; row order is not kept.

Column: 820254.f1.xls-Table_2-Unnamed_0
Caption: Supplemental Table 1: The differential expression of a subset of genes in the “biased multifunctional signature” was validated by quantitative real-time PCR. The Pfaffl method was used to calculate the relative gene expression levels.Supplemental Table 2: Datasets for the functional analysis: Up or Down-regulated genes in all the Met.- cell lines, Multi-functional genes “commonly” expressed in the metastases and in the virtual non-metastatic tumor, Metastasis associated literature (GeneGo), “Multi-functional” grid (GeneGo).Supplemental Table 3: Distribution of the SAGE tags cluster sizes that were significantly differentially expressed relative to those SAGE tags that did not exhibit differential expression in the metastases.Supplemental Table 4: A. Pair-wise comparisons between the genes expressed in Met. 1 (4,205 genes) and those expressed in each of the other metastases, i.e. Met. 2–5. B. Similar pair-wise comparisons were performed between the subset of 105 “metastasis-associated” genes identified in Met. 1 and those expressed in each of the other metastases. C. Similar pair-wise comparisons were performed between the subset of 52 “Multi-functional” genes identified in Met. 1 and those expressed in each of the other metastases.Supplemental Table 5: A. Expression of chondrocyte markers and markers of conventional chondrosarcoma in the metastases and the virtual non-metastatic tumor. B. Genes with altered expression in the dedifferentiated chondrosarcoma metastases, which also differentially expressed during chondrogenic differentiation of MSC. C. Evaluation of tumor cell invasion of the metastatic and non-metastatic cell lines.Supplemental Figure 1: The network built for the “biased” multi-functional signature using shortest path (SP) algorithm. SP algorithm allows incorporation of certain nodes from the MetaCore database, which are not in the input list of 15 genes, in such a way that all the 15 input genes are connected by the smallest possible number of direct interactions. Red solid circle indicates expression of the gene in the metastases. Blue square indicates consistently down-regulated gene in the metastases, relative to the virtual NM-cell line  Click here for additional data file
Genes (82): ACO1, ACTB, ADAM9, ADAMTS16, ANTXR1, APLP2, ARMCX2, ARPC5, ASPH, ATP1B3, ATP6AP1, CAV1, CAV2, CCL2, CCNG1, CD47, CDC50A, CFL1, CLPTM1L, CRIM1, CXCL8, DBN1, DCBLD2, DKK3, DLC1, DMAC1, DUSP1, ELL2, G0S2, GDI1, GFPT1, GNG11, GPX3, GREM1, GRINA, HLA-A, HLA-C, HLA-E, HMGA1, HNRNPM, HSP90AA1, HSPH1, IGFBP5, ILF2, ITGB1, MBOAT7, MCFD2, MGLL, MSN, MTPN, NDUFAB1, NDUFB5, NOMO2, PAMR1, PAPPA, PERP, PLAT, PLAU, PRDX3, QSOX1, RFC2, RPL10, RTN4, SAT1, SCRN1, SETD7, SNAI2, SRRM2, SRRT, SRSF2, SSB, SYPL1, TAGLN2, TFPI2, TNC, TRPC4AP, UACA, UBE2D3, VCL, WNT5A, ZDHHC7, ZRANB2

Column: 820254.f1.xls-Table_2-Unnamed_2
Genes (66): BGN, BTF3, C12orf57, C1R, COL1A1, COL1A2, COL3A1, COL6A2, COPZ2, DGKI, EDF1, EEF1A1, EEF1G, EIF4A1, GABARAP, GPX4, HMOX1, IFITM2, IFITM3, IGFBP6, IMPDH2, JTB, KRTCAP2, LAMB2, MXRA8, NNMT, PLPP3, PLSCR3, PSPH, PTTG1IP, PTX3, RACK1, RCN3, RPL10A, RPL13, RPL13A, RPL18A, RPL23, RPL26, RPL27, RPL27A, RPL31, RPL36, RPL37A, RPL38, RPL39, RPL6, RPL8, RPLP0, RPS12, RPS18, RPS19, RPS2, RPS20, RPS24, RPS27, RPS28, RPS3, RPS5, RRN3, SERPINE2, TGFBI, TMSB4X, TPM4, TPT1, WARS1

Column: 820254.f1.xls-Table_2-Unnamed_5
Genes (38): ACTB, ACTG1, BCAR1, CAV1, CAV2, CCL2, CCN1, CCN2, CD44, CD9, CTNNB1, CXCL1, CXCL8, DBN1, F11R, F2R, FN1, HRAS, ILK, ITGB1, LRP1, MAP2K1, MMP1, MMP2, MSN, NRP1, PLAT, PLAU, SERPINE1, SERPINE2, TFPI2, TGFBI, THBS1, TNC, TPBG, TSPAN3, TXN, VCL

Column: 820254.f1.xls-Table_2-Unnamed_8
Genes (44): ACTB, ACTG1, BCAR1, BMP4, CAV1, CCL11, CCL2, CCN1, CCN2, CD44, CD9, COL14A1, COL15A1, CTNNB1, CXCL1, ELN, ENG, F11R, F2R, FGG, FN1, GSK3B, HRAS, ILK, ITGB1, LRP1, MAP2K1, MAPK14, MMP1, MMP2, SERPINE1, SERPINE2, SFRP4, SPHK2, TGFB1, TGFBI, THBS1, TNFRSF12A, TPBG, TSPAN3, TXN, VCL, VEGFA, VEGFC

Column: 820254.f1.xls-Table_2-Unnamed_11
Genes (328): ABI3, ACP5, ADAMTS13, ADGRB1, ADM, AFP, AGER, AGR2, AGR3, AKT2, ALCAM, AMBP, ANGPTL4, ANK1, ANXA1, APAF1, ARG1, BAG1, BCAR1, BCAS3, BCL2, BCL2L1, BIRC5, BMP2, BMP4, BMP5, BMP6, BMP7, BRAF, BRMS1, BRMS1L, BSG, CALR, CAMK2G, CASP10, CASP8, CAV1, CBR3, CCL7, CCN1, CCN2, CCNB1, CCNG1, CCR7, CD151, CD44, CD82, CD9, CDH1, CDH17, CDH19, CDH20, CDH6, CDKN1B, CDKN2A, CEACAM1, CEACAM5, CERS2, CLDN1, CR1, CRK, CRMP1, CRYAB, CST3, CST7, CTAG1B, CTNNB1, CTNND1, CTSB, CTSD, CTSH, CTSK, CTTN, CXCL12, CXCL6, CXCL8, CXCR4, DAG1, DNAJA3, DNMT3B, DPYD, DRG1, DYNLL1, EBAG9, EDN1, EGFR, EGR1, ENG, EPHA2, EPHB2, EPO, EPOR, ERBB2, ESR1, ESR2, ETV4, EZR, F2R, F2RL1, F3, F7, FADD, FAP, FAS, FASLG, FGFR4, FHIT, FLT1, FLT4, FN1, FXYD5, FYN, GAL3ST2, GALNT3, GNB3, GPI, GRN, GSTM1, GSTP1, GSTT1, GUSB, HAS1, HAS2, HGF, HIF1A, HMGA1, HMMR, HPSE, HPSE2, HTATIP2, ICAM1, ID1, ID3, IDH1, IGF1R, IGFBP3, IGSF8, ITGA3, ITGA5, ITGAV, ITGB1, ITGB3, ITGB4, ITGB6, ITIH1, ITIH3, JAG1, JAM3, KISS1, KISS1R, KLK13, KLK6, KLK7, KLK8, KNG1, KRT20, L1CAM, LAMA4, LAMB1, LAMB2, LAMC1, LAMC2, LAMC3, LAMP1, LAMP2, LCN2, LEP, LEPR, LGALS3BP, LGALS9, LIMS1, LOX, LRP5, LYPD3, LYPD5, LYVE1, MAP2K4, MAPK8IP1, MARK2, MBD3, MED19, MED23, MET, METAP2, MKI67, MME, MMP1, MMP10, MMP11, MMP12, MMP13, MMP14, MMP15, MMP16, MMP17, MMP19, MMP2, MMP20, MMP21, MMP23B, MMP24, MMP25, MMP26, MMP27, MMP28, MMP3, MMP7, MMP8, MMP9, MRPL40, MRPL47, MSN, MTA1, MTA2, MTA3, MTDH, MTSS1, MUC1, MUC16, MYC, NFKB1, NME1, NME4, NOS2, NR4A1, NUAK1, OCLN, PAX3, PAX7, PCNA, PLA2G2A, PLAU, PLAUR, PPARG, PPARGC1A, PPFIBP1, PPP1R26, PPP1R3A, PPP1R9B, PRDX2, PRL, PSMD10, PTEN, PTGES, PTGS1, PTGS2, PTHLH, PTK2, PTP4A3, PTTG1, RAC1, RARB, RECK, RHOA, RHOC, ROCK1, RORA, RPSA, RRM1, S100A11, S100A2, S100A4, SDC1, SDCBP, SELE, SEMA3F, SERPINB3, SERPINB5, SERPINE1, SFN, SIPA1, SKP2, SLC2A1, SLC35H1, SLPI, SMAD4, SNAI1, SNAI2, SOCS1, SPA17, SPAM1, SPHK1, SPP1, SRC, SSR4, SSTR2, ST14, ST8SIA1, STAT3, SYK, SYNPO2, TBXAS1, TCF7L2, TFF2, TFF3, TFPI2, TGFB1, TGFBI, TGFBR2, TGM2, THBS1, TIAM1, TIAM2, TIMP1, TIMP2, TIMP3, TJP1, TM4SF1, TMEM8B, TMPRSS2, TNF, TNFRSF11B, TNFSF11, TP53, TRIM25, TRPM1, TWIST1, UGDH, UMPS, UPP1, UTP20, VCAM1, VCP, VEGFA, VEGFC, VEGFD, VIM, ZFHX3

Column: 820254.f1.xls-Table5abc-Unnamed_0
Genes (28): ACTN1, ALDOA, BGN, CALM2, CD151, CD44, CD99, CDH11, COL1A1, COL3A1, COMP, CRTAP, EXT1, EXT2, FMOD, GAPDH, IGFBP3, LGALS1, MMP2, NID2, P4HB, PFN1, PRKCSH, S100A11, SPARC, TNFRSF11B, UCHL1, VIM

Column: 820254.f1.xls-Table5abc-Unnamed_7
Genes (24): BGN, COL12A1, COL1A1, COL3A1, COMP, CTSB, DCN, FBLN1, FHL2, FMOD, FN1, GAPDH, IGFBP6, LAMB1, LGALS1, LUM, MMP1, SCRG1, SERPINF1, SPARC, THBS1, THBS4, TIMP1, TIMP2
